Gene lists read by software from the paper's tables and supplementary files (Rummagene). Names were converted to human gene symbols, whatever the organism studied; row order is not kept.

Genes (8): ATP6V1B2, BAX, B2M, ATP6AP1, ATM, ARID1B, ARID1A, BCL10
Column: 277_2026_6771_MOESM2_ESM.xlsx-TableS1-TableS1_GP79_Gene_Panel

Genes (8): BCL6, BMI1, BTK, BTG1, BRAF, BCOR, BIRC3, BCL2
Column: 277_2026_6771_MOESM2_ESM.xlsx-TableS1-Unnamed_1

Genes (8): CARD11, CD79A, CD79B, CD58, CCND1, CCND2, CDKN2A, CCND3
Column: 277_2026_6771_MOESM2_ESM.xlsx-TableS1-Unnamed_2

Genes (8): FAF1, EBF1, EZH2, FAS, CXCR4, EP300, CREBBP, EPHA7
Column: 277_2026_6771_MOESM2_ESM.xlsx-TableS1-Unnamed_3

Genes (8): FOXO1, ITPKB, KMT2C, GNA13, IKBKB, IKZF3, FAT1, HNRNPH1
Column: 277_2026_6771_MOESM2_ESM.xlsx-TableS1-Unnamed_4

Genes (8): KRAS, MDM2, KMT2D, MEF2B, MTOR, MAP3K14, MKI67, MYC
Column: 277_2026_6771_MOESM2_ESM.xlsx-TableS1-Unnamed_5

Genes (8): P2RY8, NRAS, NOTCH2, NSD2, MYD88, PIK3CA, NOTCH1, PIK3CD
Column: 277_2026_6771_MOESM2_ESM.xlsx-TableS1-Unnamed_6

Genes (8): S1PR2, PTEN, POT1, PIM1, RRAGC, RB1, S1PR1, PTPRD
Column: 277_2026_6771_MOESM2_ESM.xlsx-TableS1-Unnamed_7

Genes (8): TLR2, SOCS1, SAMHD1, STAT3, STAT6, SP140, TNFAIP3, SMARCA4
Column: 277_2026_6771_MOESM2_ESM.xlsx-TableS1-Unnamed_8

Genes (7): TRAF3, TP53, TNFRSF11A, UBR5, TRAF2, TNFRSF14, XBP1
Column: 277_2026_6771_MOESM2_ESM.xlsx-TableS1-Unnamed_9

Paper: PMC12819555
